Paper: PMC11331464
Source: Rummagene, which extracts columns of genes from supplementary tables. Genes are given as human symbols even where the study used another organism, and not in the table's order.

Column: sj-txt-3-bmi-10.1177_11772719241258642.txt--id
Genes (51): ADAD1, AHNAK2, AKAP17A, AURKAIP1, BCDIN3D, C9orf78, CCAR2, CDK5RAP1, CELF1, CWF19L2, DDX39A, DDX52, ELAC1, ELP6, ERI1, EXOSC7, FBL, FTSJ3, FXR1, GAR1, GEMIN7, GRSF1, HAS1, INTS12, LSM3, MFAP1, NOP14, PES1, PHF5A, POP1, POP5, PRPF40B, QKI, RAVER2, RBM17, RBM25, RBM6, RPUSD3, RTCB, SAGE1, SF3B1, SF3B5, SNRNP35, SNRPA1, SON, SPIN1, SRRM4, TFB1M, THG1L, THUMPD3, U2AF1
